Paper: PMC7131892 (part 106 of 222)
Gene lists read by software from the paper's tables and supplementary files (Rummagene). Names were converted to human gene symbols, whatever the organism studied; row order is not kept.

Column: NIHMS1554664-supplement-Sup_DataSet_4.xlsx-GO_SCZ_FB-Unnamed_131
Genes (44): ANK3, ARHGAP19, ARL2, BGLAP, CCAR2, CCDC3, CDKN2A, CRH, DKKL1, EIF6, ELP3, ERRFI1, EXTL1, FANCG, GLO1, HIF3A, ING1, KATNAL2, KCNMA1, KIFC3, LAT, LIG4, MAP2K5, MED13, NUP153, PCSK6, PDIA3, PEAK1, PLK1, PPP1R1B, PRKCD, PTPRT, RIPK1, RPS6KA4, SEMA4C, SIGIRR, SMARCA4, SOCS1, SRR, TAF12, TAOK2, TMC2, UNC13B, VSTM2L

Column: NIHMS1554664-supplement-Sup_DataSet_4.xlsx-GO_SCZ_FB-Unnamed_132
Genes (43): ANGPT1, ATP13A2, ATP6V0A2, C1QBP, CASP9, CHEK1, CHRNA5, CUX1, DCTN1, FBXO10, FER, FURIN, GALNT14, GET4, HIPK1, HRAS, KIF2B, KIF5C, NUP85, OTUB1, PEX1, PPME1, PRKAA1, RAP1A, RNF168, SAV1, SIPA1, SLC26A6, SLC2A4RG, SLC35B3, SND1, SOCS1, STAMBPL1, STAT6, SYBU, THBS1, THUMPD3, TLE5, TNFSF11, TNK1, TUBA1C, TWF1, WHAMM

Column: NIHMS1554664-supplement-Sup_DataSet_4.xlsx-GO_SCZ_FB-Unnamed_133
Genes (40): ADAM17, AGO4, ARHGEF2, ARL2, ATG4B, B4GALT5, BARD1, BTC, CLU, CYP19A1, DDX5, DST, EEF1E1, ELFN1, GATAD2A, GUCY2D, HEATR3, HID1, KCTD13, KRAS, MYO1B, MYO1E, NLGN1, PCDH15, PDCD5, PRKN, RNF144A, ROR2, SDCBP2, SEC11A, SP1, SPTAN1, TBC1D20, TCF7L2, TGFBR2, TPGS1, TWF2, VPS11, WDR82, ZFP36L2

Column: NIHMS1554664-supplement-Sup_DataSet_4.xlsx-GO_SCZ_FB-Unnamed_134
Genes (40): APOC4, ARFGAP3, ARK2N, ASAP1, ATP1B2, ATR, B4GALT3, BAG3, CCT8, CLK2, COPS5, CORO7, CTNND1, FMNL2, HDAC5, HNRNPU, HS3ST3B1, IRF7, KIF5C, LAMTOR2, LGALS13, MYO1F, NIPBL, PCDHGC4, PCNA, PRKCI, RRAS2, SEMA6D, SESN3, SIN3A, SNRPB2, TACR3, TUT4, UBQLN4, UQCRC2, USP39, USP8, ZBTB1, ZFP36L1, ZNF804A

Column: NIHMS1554664-supplement-Sup_DataSet_4.xlsx-GO_SCZ_FB-Unnamed_135
Genes (39): ALG8, ANAPC1, ATP8B3, CABP1, CASP9, CYP1B1, DCLK3, DLGAP1, DYNLRB2, EIF2S1, ELP2, ETV5, GJA1, GLIS2, GRB2, HOMER1, IRS2, KIF2C, NOL3, NR4A2, NUP214, OTUD3, PALM3, PGAM5, PGM5, PHF12, PIAS4, POLD4, PPME1, PPP1R9A, PYHIN1, RRAGC, SAP30L, SIDT2, SLC25A19, TRIM25, WDR20, ZEB2, ZNF804A

Column: NIHMS1554664-supplement-Sup_DataSet_4.xlsx-GO_SCZ_FB-Unnamed_136
Genes (39): ADRA2A, APBB1, BMP6, C10orf90, CHL1, CLIP3, EMILIN1, EPB41, ERBB4, GJA1, GPHN, INO80E, KIF1A, LMNA, LSM1, NFKB1, NSRP1, OTUD7A, PAX8, PDE6A, PTPN1, RAB29, RANBP2, RGS21, RHBDL3, RMI2, RNF2, RYBP, S100A8, SHANK3, SNRK, SNTB2, SRC, ST6GALNAC6, TWF2, USP3, WDR36, WNT3A, YEATS4

Column: NIHMS1554664-supplement-Sup_DataSet_4.xlsx-GO_SCZ_FB-Unnamed_137
Genes (36): AFG3L2, AP1AR, ARRB2, ARTN, ATAD5, ATP6V1E1, ATP8A2, BBC3, CASP4, CAT, CHD3, CLK3, DAG1, FBXL2, FOXO1, MGAT4B, MSX1, MTO1, MYH15, MYO1D, MYO5A, NGF, PGM5, PIN1, PIP, PPARGC1A, PRKCD, RCHY1, RNF6, ROR2, ST3GAL3, TAF10, TTN, USP38, WIF1, XPC

Column: NIHMS1554664-supplement-Sup_DataSet_4.xlsx-GO_SCZ_FB-Unnamed_138
Genes (36): ACP4, C12orf76, CAMKV, CCND1, CCT3, CDK5R1, DCXR, FES, FGF2, G6PC2, GDF6, HP1BP3, IPO13, KIF3A, LONRF1, MYO1C, MYO1E, NAT10, NFRKB, OBSCN, PDE6B, PIEZO2, PNPLA7, POLE, RAG1, RNF180, SNCA, SPTBN4, SRPK2, STAT5A, SYVN1, TGFB1, TMIGD3, TP53, USP50, ZNF675

Column: NIHMS1554664-supplement-Sup_DataSet_4.xlsx-GO_SCZ_FB-Unnamed_139
Genes (36): AFDN, AUTS2, B3GALT2, CARD8, CHD1L, CHMP2A, CNOT7, CPEB1, CTBP1, EPHA7, EPHB3, FOXK2, GABARAP, GEN1, KRAS, LMTK2, MYO10, NPAS4, NRXN1, OMD, PDLIM3, PFKM, PRKACB, PRKCB, PSMD9, PYHIN1, RAB3GAP2, RNASEL, RUSC1, RWDD3, SDR16C5, SHH, SINHCAF, TTN, USP16, USP47

Column: NIHMS1554664-supplement-Sup_DataSet_4.xlsx-GO_SCZ_FB-Unnamed_140
Genes (36): ACVRL1, AGAP2, ALKBH4, ATP6V1E2, B3GALNT2, CARD16, CDK5R1, CLIP1, DCLK3, DDX56, DHX30, FGF23, FNDC5, HABP4, IDUA, JMJD1C, LCK, MEN1, MMP14, NCF1, NQO1, PHB1, PHKG1, PPP2R1A, PTPRN2, RMI1, SMAD4, SORBS2, SUSD4, SYBU, TWIST1, UBE2L6, USP32, VCP, VDR, ZNF804A

Column: NIHMS1554664-supplement-Sup_DataSet_4.xlsx-GO_SCZ_FB-Unnamed_141
Genes (36): BUB1B, CAND1, CDK5, CHRM4, COPS9, CTC1, DACT1, DTX3L, EIF2S1, EPHA10, FAIM2, FMNL3, GAS2, GSK3A, IMP4, KIT, KMT2D, MAPKAP1, NEUROG3, PENK, PPP1R9A, PRKDC, PSMB6, RACK1, SLC16A1, SLC34A1, SLC66A3, SNAPIN, SYNE1, TADA3, TPM1, TPST2, TTLL6, TTN, VPS4A, ZBTB7B

Column: NIHMS1554664-supplement-Sup_DataSet_4.xlsx-GO_SCZ_FB-Unnamed_142
Genes (35): ATP1A4, BHLHE40, CARMIL2, CHUK, CNOT2, CNTN2, EGLN1, ENPP7, EOGT, FBXO32, GCH1, GNA13, GRIK5, KAT5, MAP6, MCU, MPST, NEXN, NTAN1, OTUB1, PARP1, PIAS3, PKD1L1, PML, PRKCD, PSMA5, PSMC3, PTGIS, ROR1, RPS3, SCRIB, SH2B2, SYK, TEX10, USP19

Column: NIHMS1554664-supplement-Sup_DataSet_4.xlsx-GO_SCZ_FB-Unnamed_143
Genes (35): ABHD2, ADGRB1, ARPC5, ATP8A2, BCR, CHEK2, DMWD, EML3, GPNMB, KALRN, KLHL40, MALT1, MAP3K11, MEIS2, NAPEPLD, NCOA7, NELL1, NUP210, POGLUT1, PSEN2, PTN, RANBP3L, RCAN1, RELA, RNF111, SETD5, SNRPA1, TEK, TIAM1, TICAM2, TRMO, TST, USP21, WNK2, WNT1

Column: NIHMS1554664-supplement-Sup_DataSet_4.xlsx-GO_SCZ_FB-Unnamed_144
Genes (35): BTG2, BTRC, CHAC1, CTSW, DST, EPHB4, FOXA2, GNAT2, GSDME, HKDC1, IL10, ING5, KRTCAP2, MARVELD3, MELK, MINDY1, MYH8, NCBP1, PLEKHG1, PPARD, PYDC2, RAF1, RAN, REN, RTN4RL1, SAA1, SHH, SLC8A1, SMAD2, SPTBN4, TIMP4, TOP1MT, UBE2Z, XIRP2, ZNF385A

Column: NIHMS1554664-supplement-Sup_DataSet_4.xlsx-GO_SCZ_FB-Unnamed_145
Genes (35): BAG5, CACNA1D, CAV1, CDO1, DDB2, FAF1, GABRA5, HK1, HSPD1, IGF2R, ILK, IQSEC3, JAKMIP1, KALRN, KLC2, KNCN, LRP5, LSM14A, MAPK14, MYH10, MYOCD, NKX2-2, PDE4B, PDLIM5, RAP1GAP2, RPL35, RPS27A, RUVBL1, SIN3A, SNF8, STT3B, STXBP1, SUN1, TADA2B, TRIM22

Column: NIHMS1554664-supplement-Sup_DataSet_4.xlsx-GO_SCZ_FB-Unnamed_146
Genes (34): ALKBH8, ANKRD17, ANKRD23, ARHGDIA, ARIH1, ASXL2, BCL2L11, CDK5, CHD3, CHRM5, CKAP5, CLOCK, FBLIM1, FRZB, GAMT, GHRL, GMNN, HOXA5, LMOD3, MAPK7, MAPT, NAP1L1, PNISR, RBCK1, RCE1, RFC3, RHBDD1, RPN1, SRC, SWI5, TBC1D15, TLR4, TRIM63, UBR1

Column: NIHMS1554664-supplement-Sup_DataSet_4.xlsx-GO_SCZ_FB-Unnamed_147
Genes (34): AMFR, ANKS1B, ARPC5, ATP1A1, CCNA2, CCNH, CCZ1, CDK5R1, CERS2, CETN3, CTSF, ECE2, ERCC5, EYA4, FANCM, GUCY2D, HIC1, ID1, IL15, INHBB, KCNB1, KCNJ11, LMOD1, NCAN, NOD1, NTRK1, PLK1, PRKCB, SDR16C5, SYK, TFAP2A, THUMPD2, TNNI1, TOE1

Column: NIHMS1554664-supplement-Sup_DataSet_4.xlsx-GO_SCZ_FB-Unnamed_148
Genes (34): ACSBG2, ACTC1, ARRB1, ATP5MC2, BEND3, CASP2, CEP43, CLTA, CORIN, DDR2, DUSP10, GALNT10, GJA10, IHH, IPO8, MAP1A, MCRS1, NEIL2, PLK1, RFXAP, RIOX2, SHC4, SLX4, SPTA1, SSB, TBL1XR1, TBP, THRA, UBQLN4, USF1, USP53, VCPIP1, WRN, ZC3H12A

Column: NIHMS1554664-supplement-Sup_DataSet_4.xlsx-GO_SCZ_FB-Unnamed_149
Genes (33): ABCB10, ADAM15, ADIPOR1, AIMP2, BLM, CALM3, CAPN2, CCSAP, CDK12, CEPT1, CIT, EFNA4, EIF3F, FBXO22, GLIS2, JMJD1C, MDM2, MICALL2, NKD2, P2RX2, RCC1, SENP2, SKP2, SORL1, SRF, SRRM1, SULT4A1, SYN3, TAF3, TGFBR2, TUBAL3, VCP, WDR12

Column: NIHMS1554664-supplement-Sup_DataSet_4.xlsx-GO_SCZ_FB-Unnamed_150
Genes (34): ACTG2, AOPEP, APBB3, ASCL1, ATG7, CCDC66, CEP57, DHX9, DNER, GABRA5, HK2, INPPL1, INTS12, KAT5, LARGE2, LPIN1, LYN, NIPBL, PBK, PREX1, PUM1, REV1, RHOB, S100A1, SFRP4, SKA1, SLC35D2, SYVN1, TNIP1, TNRC18, TRAF2, UCN, UFSP1, ULK4

Column: NIHMS1554664-supplement-Sup_DataSet_4.xlsx-GO_SCZ_FB-Unnamed_151
Genes (34): ANKRD23, ARFGEF2, B4GALNT2, CRTC2, CSNK1G1, CUX1, DCST1, DDX56, ERAP1, FMN2, GGT7, GSN, HAND1, HUS1, ITGA2, MAP3K12, MAP6D1, MCMBP, MINDY3, MYL3, NOLC1, PKNOX2, PPP1CC, PRPF38A, SATB1, SHMT1, SKOR1, SMARCA4, TADA2B, TAF5L, TARBP2, TGFBR1, TMEFF2, UBE2V2

Column: NIHMS1554664-supplement-Sup_DataSet_4.xlsx-GO_SCZ_FB-Unnamed_152
Genes (33): ACSS2, BRIP1, CACNB2, CCT2, CDC42EP3, CSE1L, EME2, EP400, FGFR4, FIGN, GOLGA2, GPER1, IMMP1L, LRRK2, MAPK8, MSL2, NMT1, P2RX4, PCLO, PCSK9, PDPK1, PTPRG, RNF113B, SAXO1, SQSTM1, SRSF1, STK32A, STT3B, TCERG1, TICAM1, TLR3, UBC, YOD1

Column: NIHMS1554664-supplement-Sup_DataSet_4.xlsx-GO_SCZ_FB-Unnamed_153
Genes (33): ANKK1, ARRB2, CAPN12, CITED2, CYP11B1, DOLPP1, H3C13, KAT2B, KIF5A, LMO7, LMOD3, MAPT, MYO1A, PARN, PHLDB2, PITX3, PLK1, PPT1, PRIM1, PSMD6, PTK2, RUVBL1, SAP130, SERPING1, SKA2, SMO, SYNC, TRPV1, TTC8, USP12, XPA, XPO5, YME1L1

Column: NIHMS1554664-supplement-Sup_DataSet_4.xlsx-GO_SCZ_FB-Unnamed_154
Genes (33): ACLY, BAZ1A, CBX6, EIF2AK4, GGA3, HES1, HK3, INO80C, LMOD1, MAP1A, MGAT5B, MYC, MYO5A, NEURL1, NEXN, P2RX2, PEX11A, PGPEP1L, PPM1D, PRPF4, RNF168, RPS2, SCRN1, SERPINH1, SGF29, SLC8A1, SLIT2, SMAD3, SUN1, TOR1B, TP53, WHAMM, WNT10B

Column: NIHMS1554664-supplement-Sup_DataSet_4.xlsx-GO_SCZ_FB-Unnamed_155
Genes (33): ARRB1, BARD1, CACNA1A, CAST, DKK1, H2AC20, HYAL1, MCCC2, MGAT2, MTHFR, NCOA6, NUP42, OTULIN, PRKCE, PSD4, RANBP3L, RIPK3, RP1L1, SFRP2, SHISA6, SMAD3, SPTA1, SSTR5, STAT3, TBC1D21, TIAM1, TMC1, TOP1, TOR1A, UBB, USP18, UTP4, XIRP2

Column: NIHMS1554664-supplement-Sup_DataSet_4.xlsx-GO_SCZ_FB-Unnamed_156
Genes (33): ANKRD23, BMPR2, BRIP1, BSCL2, CDC42BPG, CHSY1, COG7, DISP1, DNAH2, FOXA1, FOXP1, GUCA1C, H2BC21, IGFBP3, KIF12, LONRF2, LRP5, LRRK2, MST1R, MYO1E, NMD3, NOB1, NOD2, PPIF, PPIG, PSPN, RNF180, SOD1, STRBP, TBL1XR1, UCHL1, USP7, ZNF830

Column: NIHMS1554664-supplement-Sup_DataSet_4.xlsx-GO_SCZ_FB-Unnamed_157
Genes (33): AKT1, ATF5, ATP6V1G1, BCAN, BMP10, CIRSR, CRYBA1, DCTN1, DPYSL5, ENDOG, EPHA1, FOXJ1, GFRA4, H1-10, HASPIN, KNTC1, MICALL2, MMS19, MYO5B, PELP1, PRKAA2, PSMA8, RNF139, SH2D5, SNUPN, SOSTDC1, STAT1, TET2, TMUB1, TOP1, TRA2B, TRPC3, TRRAP

Column: NIHMS1554664-supplement-Sup_DataSet_4.xlsx-GO_SCZ_FB-Unnamed_158
Genes (33): ADRB2, ANG, BIN1, BRCA2, CASP4, CCDC126, COPS4, DYNC1I1, EIF4A3, FFAR1, GNRH1, HNRNPK, KDM3A, KIF13A, KSR2, LMOD3, LOXHD1, MAP3K10, MCL1, MIXL1, MMACHC, MMP16, NEUROD1, NT5M, PXK, SEPTIN4, SEPTIN9, SIN3A, SOCS5, TRPV1, UBE2N, USP43, VCP

Column: NIHMS1554664-supplement-Sup_DataSet_4.xlsx-GO_SCZ_FB-Unnamed_159
Genes (33): ABTB2, ADAMTS3, ATG14, B3GALNT1, BGLAP, BHMT2, BMP2K, C1QBP, CACNB3, CAPN8, DMAP1, DNAJC1, ELAC1, FAM110C, FHL2, GMNC, IGFN1, KIF23, MAP3K11, MOBP, MUC1, NOTCH1, OTUD6B, PML, PTEN, SIPA1L1, STARD9, STOML2, TOR1AIP2, TP53BP2, TRAF3, VSNL1, WNT10B

Column: NIHMS1554664-supplement-Sup_DataSet_4.xlsx-GO_SCZ_FB-Unnamed_160
Genes (30): ATAD1, BEND3, BTRC, CTNND1, DCLK2, DUS3L, KATNA1, LMOD1, MUC15, NAA11, NR0B2, PARP1, PDX1, PELI3, PEMT, PKNOX2, PLEKHG3, POLG, PTPRJ, RACGAP1, RPS7, SLC9B2, SNTB2, SOST, SP1, TAF1B, TOR1B, USP25, YWHAE, ZFPM2

Column: NIHMS1554664-supplement-Sup_DataSet_4.xlsx-GO_SCZ_FB-Unnamed_161
Genes (32): BAG5, BRSK2, CAPN14, CMYA5, CNDP2, COPS3, CTU1, DLX1, DRD2, FABP4, FADD, FGD3, ILK, KIF20B, KIF24, KIF26B, MAP2K6, MORF4L1, NDUFAF2, PJA2, PTK2, RFNG, SETD1B, SIX2, STRN, TAF7, TOR1A, TREX1, TRIM21, TYSND1, USP16, USP19

Column: NIHMS1554664-supplement-Sup_DataSet_4.xlsx-GO_SCZ_FB-Unnamed_162
Genes (32): ATF2, BABAM2, BMPR2, C8A, CARTPT, CLK2, COL3A1, COMMD1, DLG5, DNA2, GATA2, GSTT2B, LMOD2, MAPT, MCRS1, MUC17, MYC, MYO1A, MYOZ3, NHERF1, PLK1, PPARG, PYGO1, RAB3IP, RBM14, RPL11, S100A9, SNCA, TCF12, TP53, USP17L2, VSTM2A

Column: NIHMS1554664-supplement-Sup_DataSet_4.xlsx-GO_SCZ_FB-Unnamed_163
Genes (31): AKAP9, APP, CFL2, CLASP2, CPEB1, CRK, DYNC2H1, EPAS1, FABP5, FBXW7, HASPIN, IL13, LRG1, MAP1A, MTSS1, MUC3A, NCOR2, PCGF5, PSMB4, PTPRO, RANBP6, RASA1, RHBDL2, RPS8, RTEL1, SMARCAL1, TRIB1, TRIM5, TRIM8, UNC45A, USP17L10

Column: NIHMS1554664-supplement-Sup_DataSet_4.xlsx-GO_SCZ_FB-Unnamed_164
Genes (31): AKT1, ANKRD2, ASXL1, B3GNT2, CCL28, CXCL10, DOCK4, GABRB2, GLYR1, GPER1, KIF15, METTL25B, MICAL2, MYO5A, MYO5B, OLA1, PLRG1, PRKCE, PSMC2, RAPGEF2, SATB1, SHISA9, SMARCC1, SORL1, SUMO1, TCF4, TRIM22, TSPAN33, TSSK6, USP17L17, WDR81

Column: NIHMS1554664-supplement-Sup_DataSet_4.xlsx-GO_SCZ_FB-Unnamed_165
Genes (29): C1R, CARD18, CDK5R2, CLCA2, CRADD, DLK2, DNAH10, DTL, EP400, FTO, FUT3, GAK, H4C16, HDAC3, HSD17B4, ISG20L2, KIF21A, KRAS, MAP9, MOBP, PARK7, PLK3, PPARGC1A, PTPRK, RNF181, SCN3B, SIGMAR1, STXBP4, USP6

Column: NIHMS1554664-supplement-Sup_DataSet_4.xlsx-GO_SCZ_FB-Unnamed_166
Genes (29): ABCC12, ACE, ATRAID, BAZ1A, BRSK2, CSNK1A1L, CTSC, CTSO, DOCK6, EIF4A3, ENDOG, GSTM1, HDAC1, INTS3, JOSD2, KIF13B, KIF6, KMT5A, LEP, LRRC8C, MEN1, MUC7, NTRK2, P2RY1, PARP1, PTK2, PTPRR, SYNPO2L, TLN2

Column: NIHMS1554664-supplement-Sup_DataSet_4.xlsx-GO_SCZ_FB-Unnamed_167
Genes (29): ADAMTS13, ARHGEF2, BTBD10, CAMKMT, CBX4, CTDNEP1, CYP7A1, DHX38, DPAGT1, GLMN, GSTM5, ID4, ILK, IRAK2, KIF27, LDB1, MAP3K2, MYOF, PAK2, PDCD6IP, PRC1, PRKD1, SNTG2, THY1, TPRKB, UBXN1, USP38, YIPF2, ZBTB16

Column: NIHMS1554664-supplement-Sup_DataSet_4.xlsx-GO_SCZ_FB-Unnamed_168
Genes (29): ANXA7, ATM, B3GALT1, BHLHE40, CEBPB, CFL1, DCTN1, DIS3L2, DMAP1, FBXO22, FOS, GABARAP, GSTM3, H2BC18, KIF2B, LONRF2, MAGEF1, MAPK15, MBD1, MEF2D, MIA3, MTCH2, NPHP1, OMA1, SMYD3, STAT3, STRBP, TBC1D5, USP24

Column: NIHMS1554664-supplement-Sup_DataSet_4.xlsx-GO_SCZ_FB-Unnamed_169
Genes (29): ALG14, ARHGEF17, ARIH2, ATP6V1C2, COP1, DENND5B, EML5, ENHO, HYOU1, ISCA1, LMOD2, LMTK1, MUC1, MYSM1, NCSTN, NOC3L, OIT3, RBSN, RNF34, RRS1, SHQ1, SLC4A10, SOX18, SSH3, TPM4, TTLL13, TUT4, WNT3A, ZBTB17

Column: NIHMS1554664-supplement-Sup_DataSet_4.xlsx-GO_SCZ_FB-Unnamed_170
Genes (29): ABLIM3, ABRAXAS2, ADAM8, CALR, CAMK1D, CAPN2, CDKN1B, CLOCK, CMKLR1, CTNNB1, DPF3, EML6, FUT9, GBA1, IRS1, JUNB, KIF3A, LYAR, MICAL1, MNS1, MORF4L1, MTSS1, PADI2, PRCC, RHBDD1, SNRNP200, TRIM11, USP1, USP32

Column: NIHMS1554664-supplement-Sup_DataSet_4.xlsx-GO_SCZ_FB-Unnamed_171
Genes (27): CD36, CEP57, DQX1, EXOC4, F2, GNS, H2AJ, KCTD6, KIF4B, LEP, LTBR, MUCL1, NLRP3, PARP16, PIK3R1, PIP5K1A, POU4F1, PTGER4, RABGEF1, RAD23A, RNF139, SIN3A, TBK1, TET3, TLN2, TRMT10A, ZNHIT6

Column: NIHMS1554664-supplement-Sup_DataSet_4.xlsx-GO_SCZ_FB-Unnamed_172
Genes (27): ABRAXAS1, ASPSCR1, CHEK2, CHST5, CTSS, DAG1, DUSP10, FLCN, GNG12, GRID2, GTF2H2, HCLS1, HDGFL3, HSPD1, ID3, LLGL1, MAP3K7, MCRS1, MYD88, MYL1, NAF1, POFUT3, PRICKLE1, PTEN, SH3PXD2B, SOCS4, VDR

Column: NIHMS1554664-supplement-Sup_DataSet_4.xlsx-GO_SCZ_FB-Unnamed_173
Genes (27): ADRA1B, AGT, ATP10D, ATXN7, BCL2L11, CFL1, CTBP2, DR1, EGFR, FBLL1, GATAD2B, GXYLT2, IFNG, IHH, KPNA2, MTMR6, NDEL1, NHP2, NPNT, PRKD1, RAF1, RELA, RNF20, SLC19A3, SPTBN2, USP19, YOD1

Column: NIHMS1554664-supplement-Sup_DataSet_4.xlsx-GO_SCZ_FB-Unnamed_174
Genes (27): CERS5, CXCL13, DAG1, DDIT3, DUSP11, EGLN1, FARS2, FOXA3, GAPDH, IFI16, ISCU, KAT5, KIF7, KRT8, LRRK2, MYO10, MYO1H, NR4A2, NRBP2, PEAK1, PRKD1, PSMD6, RCOR3, RGR, TBC1D14, TMEM259, VEGFB

Column: NIHMS1554664-supplement-Sup_DataSet_4.xlsx-GO_SCZ_FB-Unnamed_175
Genes (27): BNIP2, CAV3, CAVIN4, CCDC85B, CDKAL1, COMMD1, CPA3, DHX9, DLG4, DRD2, GTF2H2, ING4, JUP, KIF5B, MAPK11, MUC13, MYO1D, NODAL, PAX5, PLK1, POLR2D, PROX1, RETREG1, SPTBN2, STING1, SUCLA2, ZC3H12A

Column: NIHMS1554664-supplement-Sup_DataSet_4.xlsx-GO_SCZ_FB-Unnamed_176
Genes (27): ANGPT1, ANXA2, ARID1A, BAP1, BNIP3, CHEK1, CHST12, CLEC3B, CMTM3, DDX46, DPY19L1, EAF1, GHRL, GPR27, GRK1, IL6, LMOD2, MTSS2, MYO1A, MYO1H, NPAP1, PFN4, PIWIL2, RPL7L1, SUDS3, TCAP, UBXN2A

Column: NIHMS1554664-supplement-Sup_DataSet_4.xlsx-GO_SCZ_FB-Unnamed_177
Genes (27): BAAT, CDC25A, CDK5R1, CENPF, CHRNA9, FAF1, FBXO45, G3BP1, GATA6, IL10, INSR, ITGB1, KRT19, MAP1A, MAPK12, MELTF, MEX3C, MSRA, NF2, NFKBIZ, NRG1, PHF2, RIN2, RPL7, TPD52L1, WNT3A, XXYLT1

Column: NIHMS1554664-supplement-Sup_DataSet_4.xlsx-GO_SCZ_FB-Unnamed_178
Genes (26): ATP6V1B2, BRAF, CACNA2D4, CNTNAP2, EAF2, EPHB1, FLII, GALNTL6, KCTD13, KLF4, LDB1, MAPRE2, METRNL, MYO1D, PDE2A, PRKCE, PRKN, PRSS12, PTPRA, RNF123, SBK1, SQOR, SYNPO, TMC6, UTP23, ZNF541

Column: NIHMS1554664-supplement-Sup_DataSet_4.xlsx-GO_SCZ_FB-Unnamed_179
Genes (26): ABCB9, ARHGEF11, ARIH2, B4GAT1, CASP3, CDKN2A, CREB1, DAB2IP, DGKQ, DRD3, E2F3, FZD1, GOLGA2, JAGN1, LILRB4, LRRK2, NEB, NPPA, OTUD4, PFN4, PRMT6, SLC16A3, SMN1, SULT6B1, TBL1XR1, USP7

Column: NIHMS1554664-supplement-Sup_DataSet_4.xlsx-GO_SCZ_FB-Unnamed_180
Genes (27): ALOXE3, ATP5F1A, BRAF, C2CD2L, CHP1, FOSL1, FOXO3, FUT1, GBA1, GPLD1, GTF2H2, IDH1, IPO8, MYL11, MYO5B, MYOZ2, NMT2, RAB40B, REXO4, SHH, SMTN, STC1, STK31, SUMO2, TLR4, USP17L2, USP49

Column: NIHMS1554664-supplement-Sup_DataSet_4.xlsx-GO_SCZ_FB-Unnamed_181
Genes (26): ADCY5, ADIPOR1, BNIP3, DAP, DDX4, DDX46, DOLK, FMNL1, FOXK1, FXN, GATA2, GLCE, KCNB1, LRRK2, MCRS1, NEK6, PIK3R4, PIM1, PTPRK, RPP30, STIM1, SYNPO2, TXNL4A, UBE2N, USH1G, VAV3

Column: NIHMS1554664-supplement-Sup_DataSet_4.xlsx-GO_SCZ_FB-Unnamed_182
Genes (26): ABR, ADSS1, ALG10B, APP, BRSK2, DAG1, FHIT, HMGCR, IMPACT, JUN, KDM1B, KIFC2, LAMTOR5, LRRK2, NDST4, NEB, NR4A3, PDCD11, PIM3, PINK1, RAD23A, RIPK1, SMARCA5, STOML2, WTAP, ZFPM1

Column: NIHMS1554664-supplement-Sup_DataSet_4.xlsx-GO_SCZ_FB-Unnamed_183
Genes (26): AKR1C3, ALPK2, ATP13A2, B3GNT4, CCDC88B, CHD1, CYGB, ESRRB, IL12B, INTS4, JUP, LEP, MGST3, NCAPG2, PAPSS1, PDGFRA, PMPCA, PRKN, PTGR3, PTPN11, SMTN, SVIP, TLR2, VCP, XPC, YOD1

Column: NIHMS1554664-supplement-Sup_DataSet_4.xlsx-GO_SCZ_FB-Unnamed_184
Genes (26): ACTG1, ARRB1, ATP5MC3, B3GNT5, BICDL1, BTG2, CASP7, CCIN, GNAQ, HOOK3, KCTD2, LUC7L2, LUM, MSX2, NRXN1, OTUD1, POM121, PTPN2, RASGRF2, STYX, TCAP, TMEM64, TOP1, TOR1AIP1, TRPT1, WNT4

Column: NIHMS1554664-supplement-Sup_DataSet_4.xlsx-GO_SCZ_FB-Unnamed_185
Genes (26): ABRA, ABRAXAS2, ATP5PF, BBS12, BMPR2, CERS2, CLDN5, CREBZF, FUT2, HAUS6, IL24, IPO4, ISCA2, KERA, KIF5C, MICAL1, MRTFB, NAE1, NEUROG1, NPTN, PDGFRB, SRFBP1, TAF12, UBA7, UBE2J1, UCP2

Column: NIHMS1554664-supplement-Sup_DataSet_4.xlsx-GO_SCZ_FB-Unnamed_186
Genes (26): ADIPOQ, ATP6V1C1, BMP10, CDKL4, CSNK1E, DRAXIN, DTL, ERN1, GCNT4, KCNK4, KY, MAP2K5, MAPK13, MTCL1, NF2, NFYB, NPLOC4, POU6F1, PSMC3, QTRT2, RAB11FIP5, RGPD4, SEC11C, SUOX, SURF2, ZNF346

Column: NIHMS1554664-supplement-Sup_DataSet_4.xlsx-GO_SCZ_FB-Unnamed_187
Genes (26): ADORA1, CAV3, CHUK, CSAD, CYP1B1, DOCK10, FNTA, FSCN2, GPX1, HAX1, KIF5A, KIT, KNG1, KNTC1, KPNA5, MUC20, PHB1, PM20D1, REXO4, RMI1, RPL15, RPP38, SENP8, SLC2A4, SORBS3, ZNRF3

Column: NIHMS1554664-supplement-Sup_DataSet_4.xlsx-GO_SCZ_FB-Unnamed_188
Genes (26): ACER2, ADIG, BCL6, BRAF, CCT8, CEBPA, CLASP2, CREB3L4, DES, DGKZ, ESD, G3BP2, MAPT, NME2, POP5, PTPN11, REL, RGS14, SEPTIN9, SLC8A1, SRC, TAF10, TMEM127, TRIM6, TSEN2, USP18

Column: NIHMS1554664-supplement-Sup_DataSet_4.xlsx-GO_SCZ_FB-Unnamed_189
Genes (26): ADAMTS9, ANXA3, ARHGEF4, B3GNT8, CCIN, CDK3, CDK5R1, CHST4, CRY2, CWC15, DENND5A, ECSCR, EN1, FAM162A, KLK6, MYO7B, NRXN1, PARP1, PARVB, PLCB1, RPF2, TDRD9, TRMT44, UBE2H, USF1, USP54

Column: NIHMS1554664-supplement-Sup_DataSet_4.xlsx-GO_SCZ_FB-Unnamed_190
Genes (25): ABHD6, ADAR, ADORA1, ATAD2, C10orf71, CCAR2, DNAAF4, DOCK1, GABARAP, GDF3, KLK13, LRIF1, MAN1B1, NF2, NHLRC1, NUDT7, PPP3CA, PSEN2, SLITRK6, SMAD3, TBC1D4, TFDP2, TH, TMEM201, TOPORS

Column: NIHMS1554664-supplement-Sup_DataSet_4.xlsx-GO_SCZ_FB-Unnamed_191
Genes (24): AGRP, ARSG, ATP2B2, BHLHA15, C2CD3, FLT3, FSCN2, KIF5B, LBR, LRRK2, MBD6, MYOZ1, NOL8, POU4F2, PRKCI, PTCH1, RB1, RCBTB2, RYK, SENP3, ST8SIA3, SUMO2, WNT5A, ZBTB7C

Column: NIHMS1554664-supplement-Sup_DataSet_4.xlsx-GO_SCZ_FB-Unnamed_192
Genes (24): CACNA1A, CD2AP, CITED2, DDX19B, DPY19L2, ECT2, FADD, HOXA7, LRRK2, MYO18A, OTUB1, PDE2A, PDE4DIP, PEAK3, PIERCE1, RAPGEF5, RPH3AL, RPL26, TPPP, TSSK4, UBXN4, UCN, UHMK1, ZFP36L1

Column: NIHMS1554664-supplement-Sup_DataSet_4.xlsx-GO_SCZ_FB-Unnamed_193
Genes (24): ACKR2, ADIPOQ, CASP3, CDYL, EPRS1, ESR2, FFAR4, GALNT11, HJV, IFT57, IPO9, KCTD21, MAP6, MRTFA, MYL6B, MYO1E, PDZD7, PLEC, POLR3K, RDH13, SHH, SOD1, TAF1L, USP39

Column: NIHMS1554664-supplement-Sup_DataSet_4.xlsx-GO_SCZ_FB-Unnamed_194
Genes (24): ARHGEF26, BRSK1, DLC1, DNAH3, GMFB, GTF2A2, IGSF22, INSIG1, LONP1, MPC2, MPI, MYO18A, MYO1H, NOL9, NR4A2, RALGPS1, SLC2A4, SNCA, SPRN, TERT, TLR5, TMEM208, TNIP2, TRIM24

Column: NIHMS1554664-supplement-Sup_DataSet_4.xlsx-GO_SCZ_FB-Unnamed_195
Genes (24): ADRB2, ANAPC7, C1QL4, CAV3, CHRNB2, CKAP5, CRTC3, DENND4C, DPY19L3, DYNC1I1, EGR2, FOXP1, GRIK2, MGST3, MLIP, MYL11, MYO5A, PDLIM7, RANBP17, SRC, TP53INP1, TRIP12, TSPAN5, TYW3

Column: NIHMS1554664-supplement-Sup_DataSet_4.xlsx-GO_SCZ_FB-Unnamed_196
Genes (24): ATP5MC1, CHAC2, CNEP1R1, DDX54, DPM3, EIF4G1, EN2, GAS6, HTT, INO80E, JAKMIP2, KCNE1, MYH6, MYO5A, NLRC5, PCSK9, RGPD4, RPL26, SORL1, SPRED1, SREK1, TFB2M, TMEM120B, WTAP

Column: NIHMS1554664-supplement-Sup_DataSet_4.xlsx-GO_SCZ_FB-Unnamed_197
Genes (23): ACTC1, ADRB3, B3GNT3, BHLHE41, CIAO1, CSMD1, CXXC1, EGFR, ILK, ITGA4, LHFPL5, MYH6, MYO1D, MYOCD, NUP62, OTUD3, OXR1, PCBP2, PUS10, RNF139, SPTAN1, SYNM, USP1

Column: NIHMS1554664-supplement-Sup_DataSet_4.xlsx-GO_SCZ_FB-Unnamed_198
Genes (24): ACSM2A, ARL2, ARRB2, ATP13A2, BMERB1, CAV3, CDC25C, CDK5, CETN1, ERCC3, FBXL22, FGG, HTRA2, KCNE1, LAMB3, MYO1C, NAT8, NR4A1, NTRK1, OTUD7A, POMZP3, PREB, SPTAN1, TYW5

Column: NIHMS1554664-supplement-Sup_DataSet_4.xlsx-GO_SCZ_FB-Unnamed_199
Genes (24): ADAMTS4, ATP6V0D1, CARD14, CHMP7, EFNA5, ENPP1, EXOSC9, FGA, FUT7, GREM1, HSPE1, IVL, MSRB1, MYO1C, NCKIPSD, PLCE1, RCC2, RPP14, RYR2, SLC26A1, SLC8A1, TSC1, USP38, WWP2

Column: NIHMS1554664-supplement-Sup_DataSet_4.xlsx-GO_SCZ_FB-Unnamed_200
Genes (24): ABI2, ARC, ASIC3, C3AR1, CCDC66, CDS1, CRK, ERO1A, FKRP, LRRC10, NCOA3, NEB, PLA2G6, POM121L12, PSKH1, RAPSN, RECQL4, SCD5, SIGMAR1, SOS1, TNFRSF11A, TRIM13, USP50, WDR43

Column: NIHMS1554664-supplement-Sup_DataSet_4.xlsx-GO_SCZ_FB-Unnamed_201
Genes (24): ABCF3, APP, AQP1, ATF2, CAPZA2, CHD6, CHTOP, ELP6, ENOPH1, FHL3, GABRB3, MAP6D1, MB, MSRB1, MUC16, NAA16, PINX1, PTGES, RASGEF1B, RFX6, RHO, SPINT2, UBXN2B, USP47

Column: NIHMS1554664-supplement-Sup_DataSet_4.xlsx-GO_SCZ_FB-Unnamed_202
Genes (23): AKT1, BGLAP, C1QB, CAPZA2, CD300A, CDK1, CLPB, FES, FGF2, ILK, LMNA, LSM6, MINDY3, MTOR, PHACTR4, RAB11B, SCN5A, SLC35C1, SNCA, TIA1, TRERF1, USP17L2, UVSSA

Column: NIHMS1554664-supplement-Sup_DataSet_4.xlsx-GO_SCZ_FB-Unnamed_203
Genes (23): ACTG1, AXL, BHMT, C1QA, CEBPA, CX3CR1, DCTN1, DNAI3, DNAJB12, EGF, GRK5, MAML1, METAP1, MGAT4C, NLRP12, PARK7, PTCH1, RUNX2, SKA2, STK38L, STRC, UBB, UTP15

Column: NIHMS1554664-supplement-Sup_DataSet_4.xlsx-GO_SCZ_FB-Unnamed_204
Genes (22): CARM1, CDC25A, CNOT1, COL3A1, CTNNB1, DNASE1, EXT1, GAS2L1, HFM1, INA, IRS2, NAA20, NFRKB, NSA2, PCYOX1L, PDE4B, PEX5, SFPQ, TAX1BP3, TMEM150C, U2AF1L4, USP17L17

Column: NIHMS1554664-supplement-Sup_DataSet_4.xlsx-GO_SCZ_FB-Unnamed_205
Genes (22): ANG, ARHGEF2, BBS2, CASP3, CYGB, DCANP1, DDIT4, EBF2, ERCC3, GRTP1, KCNJ11, KIF18B, MMUT, MYL5, NBR1, PEX14, RCE1, RPS14, SCGB1A1, SMAD1, STAT3, TRAK1

Column: NIHMS1554664-supplement-Sup_DataSet_4.xlsx-GO_SCZ_FB-Unnamed_206
Genes (22): ALG12, BCL10, CSGALNACT1, CX3CR1, DHX57, EI24, FGF7, FMN1, GPX1, KATNA1, LDLRAD4, MFN2, PARVB, PCSK1, PLSCR3, PRIMPOL, SAMTOR, SOX9, SRSF2, TIFAB, USP32, VPS16

Column: NIHMS1554664-supplement-Sup_DataSet_4.xlsx-GO_SCZ_FB-Unnamed_207
Genes (21): ARHGDIA, ARPC4, ARPC4-TTLL3, CEBPA, CLIC4, GADD45A, GALNT9, GPR21, GSTO1, HELQ, INSIG2, INTS1, ITPR1, KIF24, LIPT2, MYBPC1, NXF1, STAT3, TADA3, TENT2, XCL1

Column: NIHMS1554664-supplement-Sup_DataSet_4.xlsx-GO_SCZ_FB-Unnamed_208
Genes (21): A2M, AKAP6, ASXL1, CCDC71L, CDK5, DCAF13, ERBB2, GDNF, GTF2F1, HSD17B12, KMO, MAGOH, MAPT, MYZAP, NUDT14, PIM3, PSMD6, ROBO1, RYR1, S100A8, TWF2

Column: NIHMS1554664-supplement-Sup_DataSet_4.xlsx-GO_SCZ_FB-Unnamed_209
Genes (21): APIP, C8G, CHP1, DST, EVI5L, FMN1, ID3, INS, INTS8, KIF15, MED1, MYL6B, MYO15B, PTEN, RBM15, RPS27A, ST6GALNAC3, TP53INP1, TRIM8, UBE2V2, UNC13B

Column: NIHMS1554664-supplement-Sup_DataSet_4.xlsx-GO_SCZ_FB-Unnamed_210
Genes (19): A3GALT2, ARHGEF19, ARPC4-TTLL3, F3, FANCD2, GLYAT, JAKMIP3, LMNTD1, MAGEF1, MCC, METTL2B, PCSK9, RFC4, RPL23, SCN8A, SMC6, SUCNR1, USP19, WRN

Column: NIHMS1554664-supplement-Sup_DataSet_4.xlsx-GO_SCZ_FB-Unnamed_211
Genes (19): ABCE1, CASP7, CLGN, CORO7, EPHA5, FASLG, GGTLC1, IL13, MUC6, NKX2-2, NOSTRIN, OPA1, PTGER4, QNG1, SAXO2, SVIL, SYTL1, TADA2B, TNP2

Column: NIHMS1554664-supplement-Sup_DataSet_4.xlsx-GO_SCZ_FB-Unnamed_212
Genes (18): ATF6, BCL2, CALR, DLAT, FBXL22, GALNT17, ITGAM, LRRK2, METTL3, MKKS, MYH4, NFKBIE, NOL6, RANBP2, RCE1, RHOBTB3, SELENOT, STRIP1

Column: NIHMS1554664-supplement-Sup_DataSet_4.xlsx-GO_SCZ_FB-Unnamed_213
Genes (19): CERS3, CREB1, F2, GOLGA4, ID1, KCNC2, KIF19, KIF6, MBD5, MTDH, MUC1, MYH6, MYO15B, OXSM, PSMD1, PTEN, TRMT10B, UBB, VPS72

Column: NIHMS1554664-supplement-Sup_DataSet_4.xlsx-GO_SCZ_FB-Unnamed_214
Genes (18): ABCA1, AK9, CDKN2A, CNR1, FOS, FRMD5, GAS1, HIPK1, IQSEC1, MAT1A, MYO18A, NETO1, NRAP, POMK, RACK1, RPUSD4, TOMM20, UBA2

Column: NIHMS1554664-supplement-Sup_DataSet_4.xlsx-GO_SCZ_FB-Unnamed_215
Genes (18): ACSL1, BCL2L1, CCN2, CORO1B, CWC22, DDX21, EIF2B5, FIS1, FKRP, MYL4, MYO5A, NUP205, RAG1, SLC51B, TCF7L2, THRA, VCP, VCPIP1

Column: NIHMS1554664-supplement-Sup_DataSet_4.xlsx-GO_SCZ_FB-Unnamed_216
Genes (18): BCL2, BMS1, C1S, ENTPD5, FOXO3, GCGR, GNAQ, MFAP4, MMRN2, MYH6, NR1D1, NUAK2, PPRC1, TBCK, TDO2, TPM2, TRAF6, WRN

Column: NIHMS1554664-supplement-Sup_DataSet_4.xlsx-GO_SCZ_FB-Unnamed_217
Genes (18): ATP5F1C, CCBE1, DPY19L4, GCNT1, METTL3, MYO1C, PCLAF, PDK1, PPP1R3G, PRNP, PSD2, PSMD2, PYHIN1, RPS3, RYR2, SIX1, TRIB1, WDR35

Column: NIHMS1554664-supplement-Sup_DataSet_4.xlsx-GO_SCZ_FB-Unnamed_218
Genes (18): CALM1, CHP1, CHST9, COMMD7, DAG1, DDX19B, DDX21, FOXB1, GFRA3, GNGT2, GRIN2A, IFI16, KIF13B, NME2, PTPA, SMAD2, SMARCA4, TRUB1

Column: NIHMS1554664-supplement-Sup_DataSet_4.xlsx-GO_SCZ_FB-Unnamed_219
Genes (18): ANGPT1, CEBPA, CEBPB, CNTN2, DAAM2, DNM3, DUSP2, EIF3F, HMGA2, LRRC10, NR4A3, PSMC3, PTPRM, RNF6, RPUSD2, TET3, THOC7, TP53I13

Column: NIHMS1554664-supplement-Sup_DataSet_4.xlsx-GO_SCZ_FB-Unnamed_220
Genes (18): ACSS1, ARID5B, ATF4, ATP9B, B3GLCT, DDB1, EGFR, INS, LMNA, MAP3K11, OPA1, PROS1, RCHY1, RUVBL1, SCAI, STYXL2, TGFB3, TRMT61A

Column: NIHMS1554664-supplement-Sup_DataSet_4.xlsx-GO_SCZ_FB-Unnamed_221
Genes (16): BEST1, DENND2A, DNMT3A, FOXP2, IMMP2L, JUP, KIF7, MMS19, NAPEPLD, NDNF, NOLC1, NOS1AP, PRC1, SHMT1, TIRAP, TKT

Column: NIHMS1554664-supplement-Sup_DataSet_4.xlsx-GO_SCZ_FB-Unnamed_222
Genes (17): CCNT1, CD34, CLPX, DBI, DCTN1, DIS3L, FUT4, IFIT2, IL18, MOCS2, NCAM1, PCYT1A, PODN, PTCH1, RAD23A, SCARA3, SMN2

Column: NIHMS1554664-supplement-Sup_DataSet_4.xlsx-GO_SCZ_FB-Unnamed_223
Genes (17): CLN3, EML6, FOXA1, GCSAM, KATNAL2, LAMTOR1, MAN2A2, NXF1, PBK, SLC26A2, SMAD3, SMTNL1, TCTN3, TLR6, UBC, VIRMA, YOD1

Column: NIHMS1554664-supplement-Sup_DataSet_4.xlsx-GO_SCZ_FB-Unnamed_224
Genes (17): ACTN4, ASTL, ATP5MG, B3GNT7, CDC42EP2, FEN1, FER, GNA13, KIF4B, LIG4, MYL5, POFUT4, PTPN2, RBM15, SIAH2, URM1, WRN

Column: NIHMS1554664-supplement-Sup_DataSet_4.xlsx-GO_SCZ_FB-Unnamed_225
Genes (17): DOCK1, DUS2, FMN1, GABRB1, HRAS, IL12A, JUND, KIFC2, LRRK2, MAN1A2, MCTP1, MSX2, MYBPHL, POU4F2, PRPF18, SHMT2, ST3GAL2

Column: NIHMS1554664-supplement-Sup_DataSet_4.xlsx-GO_SCZ_FB-Unnamed_226
Genes (17): ABCA3, ADAM8, CD274, CGB5, DDIT3, EIF5A2, GFPT1, KLHL41, METTL3, MYH4, POP5, RGS14, RILPL2, SLC35B2, SVBP, TAF4, USP18

Column: NIHMS1554664-supplement-Sup_DataSet_4.xlsx-GO_SCZ_FB-Unnamed_227
Genes (17): ACAN, API5, ARHGEF25, BICD1, CHRNA7, CTSE, EGR1, ERBB4, GATA5, LMBRD1, MYO15B, OGA, PRKN, SAV1, TSR1, USP47, WDFY3

Column: NIHMS1554664-supplement-Sup_DataSet_4.xlsx-GO_SCZ_FB-Unnamed_228
Genes (16): AHCYL2, APAF1, APBB1, B3GNT6, CALR, CLCF1, FOS, GFRA1, KIF5C, MAP3K10, POU4F1, PRICKLE2, PSMD13, RPSA, TWF2, XPNPEP3

Column: NIHMS1554664-supplement-Sup_DataSet_4.xlsx-GO_SCZ_FB-Unnamed_229
Genes (16): ALOX15B, B4GALT5, BDNF, CCDC62, CD55, CHTF8, CLU, DMWD, JMY, LCMT2, MYZAP, POLH, RABGAP1L, SENP2, SYNPO2L, UBE2J1

Column: NIHMS1554664-supplement-Sup_DataSet_4.xlsx-GO_SCZ_FB-Unnamed_230
Genes (16): ADGRF1, ATP5ME, BOK, GPAT4, LATS1, MAPK15, MME, MRPL1, MYH4, OSTC, PGRMC2, POU4F1, RNF169, TNFRSF10B, TRIAP1, USP7

Column: NIHMS1554664-supplement-Sup_DataSet_4.xlsx-GO_SCZ_FB-Unnamed_231
Genes (15): ADIPOQ, B4GALT3, CDK5R1, CEBPG, CHD3, GLT6D1, MCRS1, METTL15, NFATC1, PATL1, PPID, RASGRP3, SHISA5, SRC, TNFRSF8

Column: NIHMS1554664-supplement-Sup_DataSet_4.xlsx-GO_SCZ_FB-Unnamed_232
Genes (15): APEH, BCL2, CDK12, DDI2, DUS1L, GRIN1, IAPP, KIF5B, MUC12, NR1H2, OTULIN, RANBP2, RAP2B, SUPT3H, THEM4

Column: NIHMS1554664-supplement-Sup_DataSet_4.xlsx-GO_SCZ_FB-Unnamed_233
Genes (15): ACOT11, ADPRHL1, CR1L, DNAI2, ELP5, JUN, MACIR, MGAT4D, NR0B2, RHNO1, RNF123, TEPSIN, TNFSF10, TRRAP, WNT3A

Column: NIHMS1554664-supplement-Sup_DataSet_4.xlsx-GO_SCZ_FB-Unnamed_234
Genes (15): ADGRB1, ALG3, ATF7IP, BPNT1, ERO1A, FGD5, FOXB1, GATAD2A, GBA1, MAD2L1, PPARG, PPARGC1B, PSMD12, SMAD1, ZNF205

Column: NIHMS1554664-supplement-Sup_DataSet_4.xlsx-GO_SCZ_FB-Unnamed_235
Genes (15): ABCG4, ASPH, CRPPA, ELMO1, HPGDS, INHBA, MDM4, NODAL, NQO1, PA2G4, RAN, RNF180, RNF41, SRRM2, SYNPO

Column: NIHMS1554664-supplement-Sup_DataSet_4.xlsx-GO_SCZ_FB-Unnamed_236
Genes (15): CARNS1, COPS9, CR1, F2R, FAM107A, IDH2, LRP8, MBD5, MUC5AC, MYBBP1A, PDHA2, PSD3, RAMP3, RPS9, SUN3

Column: NIHMS1554664-supplement-Sup_DataSet_4.xlsx-GO_SCZ_FB-Unnamed_237
Genes (15): ABCD2, ATXN2L, FZD1, INPP5B, LRP1, OST4, PLCB1, PMVK, PPP1CA, PSMB10, SUN1, TRMT61B, WBP2, WHAMM, ZNF746
